Paper: PMC4976800
Source: Rummagene, which extracts columns of genes from supplementary tables. Genes are given as human symbols even where the study used another organism, and not in the table's order.

Column: v1.xml-Table_3-Unnamed_0
Genes (5): DAPK3, FOCAD, GATA4, PDE4D, TMEM135
